Paper: PMC6071511
Source: Rummagene, which extracts columns of genes from supplementary tables. Genes are given as human symbols even where the study used another organism, and not in the table's order.

Column: Table_1.xls-ferulic_acid-Detail_information_of_targets_for_ferulic_acid
Caption: Supplementary Table **S1**  Detail and interaction information of targets for JFS compounds  Click here for additional data file
Genes (65): PIM1 CA9 SHBG NFE2L2 ALOX12 IKBKG CA4 CXCL2 CA5A DHFR MAOB ABHD12B RELA ACHE CA6 MMP1 CXCL3 BAAT NOS3 TUBB1 CA7 SCD CA1 ABHD17B CA2 TRPV1 CA12 CA5B HSD11B1 CYP1A2 CXCL1 PTPN1 ACOT6 TTR ALOX15 CYP1A1 ACOT1 TOP2A HSP90AB1 KCNK2 AKR1C3 GLO1 ALPI ABCG2 F3 CAMK2A NOS2 ALOX5 HSD17B3 G6PD MAOA ESR2 CA3 CA14 APP CA13 MMP2 AKR1B1 PLAU TLR4 CYCS EP300 ABHD17A MMP9 BACE1

Column: Table_1.xls-interaction_information-Interaction_information_of_JFS-related_targets
Caption: Supplementary Table **S1**  Detail and interaction information of targets for JFS compounds  Click here for additional data file
Genes (192): TBXAS1 MAP2K2 SCD RFC4 CALU HTR2C PRPSAP1 CPT1A ADRA2B GLRX IQGAP3 CXCL1 CHRM5 DRD5 NFE2L2 ARPP19 MAPK1 BCL2 EP300 CXCL8 PIM1 HSP90AB1 WDHD1 COA6 RXRB DDX50 FMR1 NOS2 HSD17B3 MAOB CXCL2 RAF1 PRPF4 CALD1 ACOT9 DRD2 RELA GABRB2 CYCS CDKN1A MMP1 HTR1A DECR1 PTPN1 UAP1 CCND1 NELFE CXCL3 GABRB3 ACHE ACOT4 AKR1B1 POTEI IKBKG TLR4 ALDH5A1 PYM1 COX6C CLIP1 AP2A1 BAD GLO1 DHX8 F3 BCAR1 PDS5A SLC6A4 RPS6KA3 PLAU SMARCA5 RPA2 SNX1 COASY GPX4 CYP1A2 DNAJB11 BAX F2 G6PD ADRA2A CHRM2 CALM1 NOS3 SKIC3 GANAB HTR2A STAT1 DRD1 SHBG OPRD1 AKR1C3 SYVN1 ADRA2C CHRM4 EIF1 HNRNPCL1 ROCK2 ARHGAP1 EIF4A2 ITGA2B KCNK2 VEGFA SCN5A CA2 SLC6A2 CKAP5 DCTN2 PALLD HNRNPUL2 CSTB SNRPE TRPV1 ABCG2 RANBP2 MTOR GSN PRKCA PICALM ALOX15 DPP4 SRPRA MAN1B1 PTGS1 CA9 RAB3GAP1 MMP2 CA14 HTR3A PIN1 ADRB1 APP MAOA SLC25A10 ARIH1 DHFR SPDL1 ACOT1 CA4 DRD3 CA3 HIF1A SLC6A3 DYNC1LI2 TOP2A MMP9 PGD RHOB CAMK2A ARPC3 CHRM1 RXRA BACE1 UGT1A7 EEF1A1 PRKAR1A COPS2 RPS28 HIBCH SIGMAR1 NCEH1 PPIL3 MAPK3 ADRA1D CRYZ HSP90AA1 NFU1 ESR2 EEF1A2 SNX2 SRP19 CSDE1 TMA7 TSR2 HSD11B1 KCNH2 ADRB2 ALOX5 STXBP1 GMPPB ATP2B1 IPO9 ADRA1B NCOA1 TOP1 PTGS2 OPRM1 HMOX1 GTPBP4 DYNC1I2 ADRA1A CYP1A1 PPP2CB

Column: Table_1.xls-interaction_information-Unnamed_1
Caption: Supplementary Table **S1**  Detail and interaction information of targets for JFS compounds  Click here for additional data file
Genes (189): NUFIP2 ALOX12 NFE2L2 PGD POTEI DHX8 ACHE HSD17B3 SCD HTR3A MTOR BAX NOS2 PIM1 TLR4 MAPK1 CFTR ESR2 MAP1B OPRM1 NDUFB5 APP ADRA1A GPX4 PTGS1 SPDL1 ACOT4 ADRA2C COPS3 COPS2 NIPSNAP1 DRD3 TTR CDKN1A DCTN2 CHRM2 KCNH2 MMP2 CALM1 METAP2 IQGAP3 SNW1 ALOX15 ALDH5A1 DRD4 GTPBP4 DRD5 SLC6A4 HTR2C PRKCA RHOB FAH TUBB1 HNRNPCL1 HMGA1 DYNC1LI2 ITGA2B RXRB DRD1 NUBP2 TRPV1 GGH DDX50 F2 G6PD CTRB1 ACOT2 RELA GMPPB ATP2B1 PPIL3 PRPF4 SKIC3 BCL2 DNAJB11 CA4 EEF1A2 DRD2 PPP2CB DYNC1I2 DECR2 CA7 DPP4 ADRA1B PRKAR1A ACOT9 COX6C CYCS RANBP2 BACE1 CRYZ SRPRA CYP1A2 HIBCH LTA4H HTR2A ROCK2 HMOX1 STAT1 F3 GPR27 RAF1 BCAR1 GABRB2 DHFR SNX2 CA1 CYP1A1 CAVIN3 CPT1A MAPK3 HTR1A IGF2BP3 RBM39 ARPC3 CHRM1 CSTB HNRNPUL2 MAP2K2 CHRM3 EEF1A1 GANAB MMP1 PAWR NCAPH MMP9 IKBKG NCOA1 AKR1B1 CXCL3 MAK16 PTGS2 ACOT1 CXCL1 SRI RFC4 OPRD1 TOP1 EIF4A2 PIN1 CLIP1 DECR1 NUP155 WDHD1 ABCG2 SMARCA5 CC2D1B PDS5A UGT1A7 SRP68 CALD1 RNF40 EP300 ADRA2B HIF1A ADRA1D PTPN1 CXCL8 HSP90AB1 GSN ADRA2A CCND1 PLAU CA2 FKBP8 SRP19 TOP2A ADRB2 SLC6A2 MAOA BAAT ALPI AP2A1 HSP90AA1 VPS45 BAD VEGFA GLO1 GALK1 STXBP1 SCN5A NELFE RPS6KA3 ALOX5 SLC6A3 HSD11B1 CHRM4 GLRX NOS3

Column: Table_4.xls-Sheet1-Detail_information_of_66_key_targets
Caption: Supplementary Table **S4**  66 key targets extracted from a core protein–protein interaction network  Click here for additional data file
Genes (66): NCOA1 EGR1 VEGFA HSP90AB1 TGFB1 KDR HDAC1 POTEI MMP9 NCOR1 NOS3 ACE DECR1 BCL2 PPARG IGF1 MAPK3 BCL2L1 HSP90AA1 IL1B DRD2 TOP2A ESR1 CYP1A1 ITGA2 APP CXCL8 HPGDS ESR2 FGF2 EP300 LRRK2 PCNA MED1 F2 IL4 CXCL1 IL6 CALM1 GNB4 NFKBIA PGR MAPK1 LEP IFNG MMP2 TIMP1 HSPB1 RELA SST ACTA2 PTGS2 PRL TP53 TNF RAF1 KRAS CCND1 FOS ICAM1 NR3C1 PTEN CYCS CYP19A1 MTOR EGFR

Column: Table_5.xls-Genes-Unnamed_1
Caption: Supplementary Table **S5**  GO analysis and KEGG pathway enrichment of 66 key targets from DAVID database  Click here for additional data file
Genes (59): MAPK1 BCL2L1 ESR1 NOS3 PTGS2 BCL2 IL1B NFKBIA ACE FGF2 TGFB1 CYCS CYP1A1 CYP19A1 MMP9 VEGFA PTEN HDAC1 APP DRD2 MED1 MAPK3 RELA IL6 HSP90AA1 HSPB1 ESR2 HSP90AB1 PGR LEP EGFR CALM1 IGF1 TIMP1 RAF1 CCND1 MMP2 TP53 EGR1 EP300 ICAM1 PRL NCOR1 ACTA2 KRAS IL4 F2 MTOR FOS CXCL8 TNF IFNG GNB4 CXCL1 KDR ITGA2 PCNA NCOA1 PPARG

Column: Table_2.xls-targets-Detail_information_of_EMS-related_targets
Caption: Supplementary Table **S2**  EMS-related targets and interaction information with JFS-related targets  Click here for additional data file
Genes (397): SH3KBP1 CXCL14 PARP3 HEXB ATG16L1 MED16 PPP3CA MMP11 LTF LIF KIF1B PRKAG2 ABCA4 AKR1C2 PKD2 ZAP70 NR2C1 RXFP1 KIT CYP1A1 MTA1 ITGB1 TGFB2 FKBP5 NEFL NCOR1 RPS26 GLE1 ABCB1 CYP17A1 SMPDL3A PLXNC1 MT1G MMP12 FMO2 PGR GSTM1 RASGRP1 DNAJC6 RORB THBS1 SLURP1 FABP4 IGHMBP2 SP110 DKK1 VCAN NDNF CD55 RAF1 IDO1 MT1H ZFAT PLA2G2A PAX2 TNNI3K SEC63 TNFRSF1B SERPINE1 NBR1 WNT7A NR2F2 GDAP1 MT1F IMPA2 PPM1K CYP26A1 JPH1 IL7R INVS SLC17A5 BRD2 MRPS12 SLC26A4 INTS1 C9orf152 SCGB3A1 PDCD1 TGFB1 PGAM2 MT2A SULF2 SNCA ARPC1B CYP19A1 CPS1 DDX5 DPT NR2C2 WIF1 HSPB1 SLC25A16 ABCC4 ESR1 HDAC2 BCL2L1 SRD5A1 C7 HLA-DRB1 PLEKHG5 CCDC146 HTRA2 ANO4 HFE C4BPA TAGLN FGF2 NFASC NR3C1 GDF7 IL23R PSEN2 NR2F6 CFD PHYH GABRP GSTT1 RPS21 HSD17B3 ZNF687 CPM MFN2 ELAVL1 SERPINF1 GNB4 ECM1 RBPJ CRB2 IFNG ITGB8 IL1R1 ICAM1 PTGER3 CTSZ KLF9 FIG4 PARK7 THRA MMP13 UST COPS2 ABCG8 RARB GPC3 IRS1 PAIP2B MED17 FOXP3 TGM2 SST PDZD7 RPL13A MMP14 BAX BMP7 NRP1 LMO3 ZBBX SPARCL1 STC2 MAL2 AKR1C1 CHRDL1 GSTM2 ADAM17 C2CD4A PRSS8 PTEN NFKBIA SLC1A1 FBLN1 MTA2 CX3CR1 NEDD4L IL1B IHH EIF4G1 CLCC1 IL6 KRAS MIPEP CNIH3 NR5A1 SLC20A1 CXCL8 TP53 GPX3 OLFM4 MED4 GDNF YARS1 FBN1 PYGM KLF13 NDRG1 MMP7 IRGM IFIT1 TOB1 MAOA ITGB3BP SAR1B IFNGR1 NR1D2 SMPD1 VEGFA MMP3 HLA-DPB1 SURF1 COPA FAM180A DIO2 CYB5A NR4A1 DEPP1 PPARG OSR2 ADH1B WNT4 TMT1A ITGA2 BCKDHB IGFBP6 LDHA AKR1C3 AOC3 GBA1 FOS VCP CCNE2 TNF BCL2 PROM1 SLC16A6 ABI3BP GREB1 DICER1 NUMA1 UGT2B11 KALRN HSD11B1 PDLIM3 SH3TC2 RMDN1 LRP5 BRD8 EEF1A1 GYG1 GBE1 LMNA MMP9 TREM2 NR3C2 HBEGF LRSAM1 ELOVL4 ESR2 BMPR2 PRLR CLU CALHM1 MED14 PTGS2 UCHL1 ELAPOR1 ANKH APC AREG PCNA GANAB CCL2 AGL HSD17B2 SLC40A1 LMOD1 PAPPA PAMR1 PTGER2 MT1HL1 RIMKLB RET C1R ARCN1 PNPLA2 DHTKD1 IL15 SRD5A2 ENPP1 ADH1C HOXB7 COL18A1 AGPAT1 NEFM TRH BRCA1 ECE1 DES ERRFI1 PHB2 DIRAS3 TNC POGLUT1 HOXB8 CD226 CLDN1 IGF1 ACE PKHD1 LEP SLC7A8 TIMP1 IL10 AHRR IL1R2 NTRK3 EGFR ARNT MAOB PON2 NIPAL3 SBF2 CAV3 NCF2 GIGYF2 DZIP1L HERC5 PRKN HARS1 NOS3 IGFBP1 PINK1 ATP2C1 CAPS MMP2 TBP EGR2 IL4 NCOA1 ACSL5 SQSTM1 CHCHD2 ABCB4 TSC22D1 DCSTAMP HOXD10 TLR5 EHF FOXA2 RGS4 LAMB1 HSD17B1 NCOA6 SELENOP TCF21 ARHGAP28 CNR1 MYLIP LIPA EGR1 GADD45A ANKRD1 MT1X TACSTD2 MMP1 RASL11A HOXA10 NCF1 SUCLG2 ABCC9 DUSP1 GATA4 PSAP CLDN10 MSRB2 KCNMB1 AKR1B1 TRIM2 PTPRO RHCE ACTA2 COL8A1 PDE11A PRL PTGFR HDAC1 KCNK3 PDE8B HS3ST3B1 MTHFR KDR PTPN22 TXNIP MED1 HPGDS LRRK2 HOOK1 TIMP2

Column: Table_2.xls-interaction_information-Interaction_information_of_JFS-related_targets_and_EMS-related_targets
Caption: Supplementary Table **S2**  EMS-related targets and interaction information with JFS-related targets  Click here for additional data file
Genes (527): C7 SNCA ALPI SRPRA MMP14 ATG16L1 CA3 ARNT IPO9 NDRG1 PARP3 EGR1 SQSTM1 PRKCA MMP2 CA14 GBA1 TREM2 ADRA2C DRD3 CHRM5 FBLN1 HPGDS PTPN22 SPDL1 NEFL MYLIP WIF1 TLR4 MAPK3 TRH LMO3 ABCG8 SLC25A16 HMOX1 ALOX12 HTR2C NR2C1 MAN1B1 SEC63 COPS2 MMP3 IL23R VEGFA EIF4G1 ESR2 NUMA1 TGM2 NCF2 CRYZ GYG1 CHCHD2 BAX CAV3 GPC3 ADRA1B CHRM4 RMDN1 CYP1A1 PTPN1 F2 GADD45A CA2 PTGER2 IL6 CALHM1 INTS1 NCF1 GLRX RXFP1 IL1R1 ERRFI1 PIM1 TOP1 CALD1 CXCL8 GABRP ADRA1D GSN NOS2 CD55 SYVN1 MED14 FOXP3 DHFR GREB1 GABRB3 FAH SNX2 MED4 SLC26A4 SLC17A5 ECE1 UCHL1 EIF1 EEF1A2 PARK7 PTPRO CYP17A1 ATP2B1 RAB3GAP1 C4BPA LRP5 GLE1 COL18A1 PRKAG2 TBXAS1 CSDE1 PPP2CB DCTN2 ARCN1 CYP1A2 IL4 CKAP5 SERPINE1 ALOX5 BCL2L1 GMPPB LMOD1 BMP7 NR2F2 SCN5A EIF4A2 SMARCA5 DUSP1 DYNC1I2 SP110 MAOA GSTM1 CXCL14 CFD NEDD4L CHRM1 CCL2 BMPR2 CLCC1 HOXA10 ABCB1 PTGFR ATP2C1 RET SMPD1 KCNK2 TXNIP FMR1 TMA7 NR3C1 IDO1 HBEGF MAP2K2 CYP19A1 RORB CXCL3 ACSL5 HIBCH TRPV1 CSTB DHX8 ABCG2 CHRM2 LEP MAP1B ZAP70 SIGMAR1 RARB SLC6A3 ICAM1 FOS IRGM RPA2 PRKN PSEN2 THRA ARHGAP28 MFN2 HSPB1 CLU EGR2 HSP90AA1 SH3KBP1 TUBB1 RBM39 PPARG ACTA2 NTRK3 ITGB3BP FOXA2 DYNC1LI2 WNT4 IFNG DECR1 FBN1 UGT2B11 CNIH3 COASY IFIT1 PTGS1 NR5A1 UST STAT1 PCNA TNFRSF1B AKR1C2 DDX50 SURF1 ADRB1 MT1F MMP1 MED16 TP53 TOP2A LMNA CD226 EP300 ADRB2 KCNK3 SLC6A2 THBS1 SRP19 HSP90AB1 IGFBP1 CYB5A CNR1 ITGB1 TNNI3K DIRAS3 RELA DNAJC6 COX6C CALU DNAJB11 TAGLN KLF13 TOB1 CA9 DRD1 CX3CR1 RASGRP1 SNRPE MSRB2 HTRA2 AGL COPA MMP13 MT2A CPT1A NCOR1 AHRR LRSAM1 PGAM2 DRD5 CPS1 PRPF4 GATA4 ALOX15 AOC3 PICALM AKR1C1 NR4A1 NFKBIA DRD2 ARPP19 RPS26 PYM1 HARS1 RMND5A PAX2 RASL11A BCL2 DCSTAMP ATAD3A CDKN1A TGFB2 PNPLA2 PALLD ARPC1B NEFM UAP1 ARHGAP1 ZNF687 ACE SRD5A1 CAMK2A SRI CAPS ACOT1 COPS3 MTHFR POGLUT1 MMP9 GPX3 HSD17B1 SLC40A1 SH3TC2 HTR3A ITGA2B SULF2 BZW1 TLR5 RGS4 HLA-DPB1 DPP4 IL15 RANBP2 PLA2G2A HFE SNW1 ACHE NCOA1 ELAVL1 MAOB EGFR INVS MTA2 RBPJ SLC25A10 PPP3CA GGH DES HDAC2 TSNAX ABCC4 MMP7 ABCF1 CA4 BRD2 SWAP70 NELFE STXBP1 GNB4 PGD PKHD1 SKIC3 SLC6A4 MT1G BAD RIMKLB KCNH2 WDHD1 LDHA CA1 IRS1 ADAM17 RAF1 LIF APC MT1X METAP2 HERC5 NRP1 GPR27 SHBG PPIL3 DPT PHB2 IHH SNCG SST DKK1 OPRM1 ENPP1 NR2F6 GBE1 GPX4 HNRNPUL2 RXRB AKR1C3 APP MRPS12 DIO2 PTGS2 PAPPA ACOT9 KDR JPH1 HDAC1 TSR2 TNF SBF2 PROM1 CLDN1 GTPBP4 REEP5 CLIP1 FABP4 POTEI RFC4 PINK1 ADRA2A ARIH1 CHRM3 HTR2A DEPP1 ABCA4 BACE1 MTA1 TGFB1 LRRK2 MED17 PLEKHG5 ABHD12 ADRA1A PRLR RXRA KALRN PRPSAP1 ROCK2 NFU1 SUCLG2 HNRNPCL1 CXCL2 CXCL1 BCAR1 PSAP RPS28 SAR1B NCOA6 OPRD1 IL7R IFNGR1 MTOR SCD NR2C2 TRIM2 ECM1 RHCE FGF2 VCAN ZFAT BCKDHB CCNE2 BRCA1 GALK1 SMS NR1D2 GDNF SERPINF1 PLAU GANAB AGPAT1 LIPA AREG GLO1 HMGA1 ANKRD1 WNT7A RPL13A TSC22D1 SLC1A1 RPS6KA3 ACOT4 NCEH1 ITGB8 ADRA2B GIGYF2 COA6 TIMP1 MT1H IL10 PAWR ALDH5A1 MED1 SLC7A8 PTGER4 RPS21 FIG4 KRAS IL1B ITGA2 MAPK1 PGR VCP PRL PTEN EEF1A1 ARPC3 HLA-DRB1 IGF2BP3 DDX5 GSTT1 HTR1A ADH1B PIN1 NR3C2 PPM1K NFASC YARS1 SNX1 DICER1 UGT1A7 PDCD1 NOS3 FKBP5 GABRB2 IQGAP3 CALM1 NDNF STC2 PRKAR1A AKR1B1 IGF1 DHTKD1 KLF9 CYCS KIF1B F3 RHOB HIF1A NBR1 CTRB1 IL1R2 NFE2L2 CLDN10 TNC PDS5A MAK16 IKBKG AP2A1 G6PD HSD17B3 HSD11B1 PTGER3 ACBD3 KIT CCND1 TIMP2 TBP

Column: Table_2.xls-interaction_information-Unnamed_1
Caption: Supplementary Table **S2**  EMS-related targets and interaction information with JFS-related targets  Click here for additional data file
Genes (509): WNT4 CCNE2 SRPRA MAP1B HTRA2 RET FOXA2 COPS3 WNT7A TOB1 TUBB1 PARK7 TOP2A VCAN STAT1 DES DRD4 C4BPA RHOB ESR1 PDS5A SMARCA5 AGL PAPPA CLDN1 CA2 SLC6A2 ELOVL4 JPH1 NOS3 SLC7A8 CXCL1 DECR2 MMP14 TGM2 IDO1 CXCL3 HLA-DRB1 RXRB STXBP1 PIM1 NELFE NBR1 ALOX5 GABRB3 IGF1 IHH ARPC1B MMP13 SUCLG2 RARB RPA2 SNW1 MED16 HTR3A GREB1 BACE1 SKIC3 AKR1C1 CYP19A1 NUP155 NEFL CYCS GADD45A PTGFR GATA4 EIF4G1 CA7 EGR1 PRPF4 TREM2 RNF40 ADAM17 SBF2 ENPP1 C7 DHTKD1 CPS1 DDX5 FBN1 PIN1 IFIT1 SCD TAGLN MAOB CX3CR1 SRP19 AKR1B1 AKR1C2 SAR1B BMP7 SLC25A16 SST DNAJB11 PLXNC1 MFN2 AOC3 PDE8B RANBP2 FABP4 PCNA SPDL1 NR4A1 AREG NR5A1 IL7R VPS45 SP110 SRP68 MMP1 ARPC3 TRH ACOT4 SLC20A1 FAH RXFP1 EEF1A1 SLC6A3 SLC6A4 ALOX15 MTA2 DUSP1 ARIH1 SRI GLO1 GYG1 HNRNPUL2 LRRK2 MSRB2 ATAD3A NFKBIA CSTB COX6C HTR2A PTGS1 ADRA2C DYNC1I2 IGFBP1 ADRA1B DICER1 HS3ST3B1 DDX50 NCF2 GPR27 PTGS2 TGFB1 PTGER3 OPRM1 FKBP5 PTPN1 DPT TNF DRD5 PDLIM3 ACTA2 HSD17B2 SLC1A1 TXNIP AP2A1 PHYH GPX3 PAIP2B ECM1 IQGAP3 PRKN EEF1A2 CXCL8 TNFRSF1B ARHGAP28 COL8A1 SEC63 MAOA JPT2 IGHMBP2 SLC16A6 LEP PDCD1 BRD2 IMPA2 PPM1K IL6 ADRA2B CHRM1 DRD3 ZAP70 TOP1 GBE1 MAL2 PPIL3 CAPS CTRB1 LRP5 LTF CCL2 SQSTM1 SLC26A4 SMPD1 NDUFB5 THBS1 TGFB2 LRSAM1 GBA1 CA1 GSTM1 KALRN TRIM2 NFE2L2 MMP11 NDRG1 HPGDS ADRA1D PGR SCN5A CPT1A IL1R1 NUMA1 COL18A1 F3 FKBP8 PRKAG2 HSD11B1 PLA2G2A ABCF1 NUFIP2 KCNH2 ITGA2B HIBCH PDE11A GTPBP4 DHX8 ABCG2 RASGRP1 CNIH3 PTGER4 G6PD KIT SMS TLR5 RXRA MYLIP FOS HMOX1 HIF1A HDAC2 RMND5A EGR2 UCHL1 SLC25A10 CC2D1B SERPINE1 SPARCL1 FBLN1 RPS21 MAK16 RBM39 GGH SHBG GABRB2 BAD CYB5A HSP90AA1 SLC17A5 CFTR UGT2B11 GALK1 ACOT9 PPP3CA CYP1A1 DHFR ANKRD1 OSR2 PKD2 HBEGF ATG16L1 ABCC4 RFC4 MMP2 CTSZ ITGB8 ACOT1 SNCA BMPR2 KRAS CYP1A2 ABCG8 PSEN2 UST ACE ADRA2A GSTM2 BAAT DEPP1 PRSS8 COPS2 NCAPH HOXB7 ITGB1 MT1F AGPAT1 MMP7 GSTT1 LIPA TRPV1 APP ALDH5A1 SNX2 TLR4 NCOR1 RBPJ AKR1C3 RASL11A ALPI CLIP1 BAX GDAP1 MTA1 DECR1 HMGA1 MMP3 OPRD1 PLAU ALOX12 FIG4 PTPN22 NR3C1 POTEI NOS2 PON2 HSPB1 ITGB3BP CALM1 IFNG ABCB1 HDAC1 HOXB8 GSN MED17 TIMP2 SULF2 MAP2K2 PRKCA DKK1 IL10 CCND1 HSD17B3 RELA HOXA10 MMP9 PGAM2 PTGER2 WDHD1 ADH1B ABCA4 DIRAS3 ROCK2 COPA CHRM4 KLF13 GABRP DCTN2 ABCB4 MT1X F2 ITGA2 GANAB HERC5 ACHE IL23R MT1H BRCA1 DYNC1LI2 SLURP1 GDF7 FMO2 EIF4A2 YARS1 PTEN CHRM3 CYP26A1 NIPSNAP1 PAX2 HLA-DPB1 RAF1 MRPS12 NCOA6 HTR2C KIF1B PPP2CB IL1B SIGMAR1 ACSL5 PGD CDKN1A NR2F6 GNB4 KLF9 AHRR VCP C1R NTRK3 ACOT2 PRLR TTR CYP17A1 ZNF687 PRKAR1A HSP90AB1 CA4 PPARG DRD1 HOXD10 PTPRO NCOA1 IGFBP6 DRD2 TBP CFD TIMP1 DPP4 GMPPB FGF2 GLRX BCL2L1 TNC HEXB ICAM1 IL4 BCAR1 CD55 NR2C2 MED4 CALD1 NRP1 FOXP3 INVS ARNT LMNA CLU MED14 CXCL14 PYGM MTHFR KDR ARHGAP1 DNAJC6 NR3C2 IFNGR1 METAP2 ADRA1A ZFAT IKBKG NUBP2 RPS6KA3 VEGFA NCF1 UGT1A7 EGFR MAPK3 PICALM IRS1 ABCC9 APC MAPK1 GPX4 HARS1 IL15 PINK1 PAWR CAVIN3 WIF1 CA3 PRL CALHM1 EP300 ESR2 DDX19B CRYZ ELAVL1 CAV3 SERPINF1 LTA4H IGF2BP3 THRA RPS26 MED1 RPL13A SRD5A1 SLC40A1 LAMB1 ARCN1 PNPLA2 CNR1 BCKDHB HTR1A CHRM2 ADRB2 MTOR IL1R2 ATP2B1 LIF MT2A KCNK3 ATP2C1 BCL2 CD226 TP53 HNRNPCL1 TIMCC CHRDL1

Column: Table_3.xls-Sheet1-Detail_information_of_22_common_targets
Caption: Supplementary Table **S3**  22 common targets obtained from JFS-related targets and EMS-related targets  Click here for additional data file
Genes (22): BAX VEGFA MMP2 CYP1A1 GANAB HSD11B1 NOS3 COPS2 BCL2 CXCL8 RAF1 PTGS2 NCOA1 MMP1 AKR1B1 ESR2 MAOA MMP9 MAOB AKR1C3 HSD17B3 EEF1A1
